Paper: PMC13719585
Gene lists read by software from the paper's tables and supplementary files (Rummagene). Names were converted to human gene symbols, whatever the organism studied; row order is not kept.

Column: v1.xml-TABLE_3-Genes
Genes (8): GAPDH, OLR1, LDLR, PPARG, NCF1, RXRA, PRKCA, APOB
